Source: Rummagene, which extracts columns of genes from supplementary tables. Genes are given as human symbols even where the study used another organism, and not in the table's order.

Genes (84): TLCD4 LCTL SGO2 MAPK14 CAP2 ZDHHC17 ARHGAP26 KCNJ15 FBLIM1 JUN LSP1 TAGLN GALNT14 SPARC MAGEC2 MLLT11 NCAPG RGS4 EZH2 CDC20 CYB5R2 SIGLEC15 MYH15 LYZ COL1A1 PLAU RBP1 CENPA DOCK2 MUC15 XDH DOP1B MKI67 ODF2L VASH2 NOX4 RBM24 ST6GALNAC5 GNGT2 IGF2BP1 PCSK9 H2AC11 DEPDC1B NEDD9 TMPO CD24 FGF5 TIE1 COL3A1 COL1A2 ARHGAP11A HSD11B1 ANO3 NEK2 TNS1 BIRC5 ANOS1 NREP KIF14 F13A1 WNT7B NRXN3 EDIL3 CDH5 AMIGO2 MAF KIF20A ADTRP LIMCH1 NKX3-2 MIS18BP1 FMR1 INAVA AJUBA BEX5 PTPRN2 OLFML2B LMNB1 KISS1 RCAN2 IGFBP7 TNC CDS1 RTKN2
Column: oncotarget-07-15690-s002.xls-up-regulated-Gene_Symbol
Caption: 124 genes were up-regulated and 99 genes were down-regulated in responding to IMP1 expression (**Supplementary Tables 2**)

Genes (67): LY75 RASD1 RAP1A TCIM TMEM98 ANGPTL4 CRLS1 SLC14A1 VNN1 SNED1 MT1F CEBPB IL13RA2 BCL6 PTGS2 CEBPD HLA-F C3 BATF CLEC2B GDF15 SERPINA3 CFB DUSP1 ADGRG2 SERPINA5 NFKBIZ EREG ALDH3B1 C1R ATP9A PER1 BIRC3 FKBP10 SCG2 SEL1L3 DNAJC12 LAMC1 PAPLN C11orf96 SYNE3 ZFP36 MCTP1 SLCO3A1 HOPX TFPI2 ASS1 CASP1 FHDC1 VSTM2L PTGES CA12 CTSL B4GALNT4 PAEP DCT SLC16A3 PPP1R3C NFATC1 SOD2 PPARGC1A CDH18 SERPIND1 TNFAIP2 BMP6 MUC1 SAA1
Column: oncotarget-07-15690-s003.xls-down-regulated-Gene_Symbol
Caption: To address this, we isolated total RNAs from four randomly selected tumors, two from MDA2**3**

Paper: PMC4941270
